Paper: PMC3389174
Gene lists read by software from the paper's tables and supplementary files (Rummagene). Names were converted to human gene symbols, whatever the organism studied; row order is not kept.

Column: v1.xml-Table_3-Gene_symbol
Genes (15): IRF7, DRD4, SPP1, TAP1, SOCS1, IRF1, GZMB, GZMA, CD36, IL9, C2, GBP2, LPL, UBD, CXCL10
